Paper: PMC9189780
Source: Rummagene, which extracts columns of genes from supplementary tables. Genes are given as human symbols even where the study used another organism, and not in the table's order.

Column: mmc1.docx-0-Unnamed_0
Genes (15): GAPDH, HDAC1, HDAC2, WNT6, BIRC7, CLDN1, DUSP2, SYK, FGFR2, DNTTIP1, MMP2, SUZ12, CDH2, CASP1, WNT5B

Column: mmc1.docx-1-Unnamed_0
Genes (11): MMP2, CDH2, CLDN1, SYK, FGFR2, CASP1, BIRC7, SUZ12, WNT6, DUSP2, WNT5B
